Paper: PMC11635304
Source: Rummagene, which extracts columns of genes from supplementary tables. Genes are given as human symbols even where the study used another organism, and not in the table's order.

Column: fmolb-11-1442267.nxml-TABLE_1-Target
Genes (7): MRE11, ERCC2, PARP1, GRB2, POLQ, UNG, PARG
